Paper: PMC10244788
Source: Rummagene, which extracts columns of genes from supplementary tables. Genes are given as human symbols even where the study used another organism, and not in the table's order.

Column: fendo-14-1196293.nxml--Aging_marker; fendo-14-1196293.pdf-5-Aging
Caption: the shortest path of each ‘‘oxidative-disease’’ pair, where the top markers are shown in **Table 7**  The top 10 genes with the highest number before and after sensitive analysisGene SymbolSCDMRPL11ATOX1COX7A2FOSNENFISCUCOX4I1HYAL2MMP9
Genes (9): FKBP1B HACD2 HPS1 MRPL10 MYLK ODAD4 RPS4Y1 SCARB1 TMPO

Column: fendo-14-1196293.nxml--Disease; fendo-14-1196293.pdf-5-Disease
Genes (10): ALDH4A1 CALML4 G0S2 H2AC6 MCEE MRPL18 PDLIM1 PPP1R15A STXBP2 ZCCHC14

Column: fendo-14-1196293.nxml--Oxidative; fendo-14-1196293.pdf-5-Oxidative
Genes (10): ADAM9 AKT1 ALDH3B1 APEX1 APP ATOX1 ATRN AXL BMAL1 CAMKK2

Column: fendo-14-1196293.nxml--Oxidative_marker; fendo-14-1196293.pdf-3-Oxidative
Genes (8): COX7A1 COX7C GCH1 IL18BP ISCU MGAT3 MYC PARK7

Column: fendo-14-1196293.nxml--Disease_marker; fendo-14-1196293.pdf-3-Disease
Genes (10): ATP5PF CMTM8 GSTZ1 MRPL11 NFKBIA RECK SF3A2 SLC25A37 SPI1 TM6SF1

Column: fendo-14-1196293.nxml--Before_sensitive_analysis
Genes (10): APOD ATOX1 COX7A2 FOS MARCKSL1 MRPL11 NDUFA8 OGT PCGF2 SCD

Column: fendo-14-1196293.nxml--Unnamed_3
Genes (10): ATOX1 COX4I1 COX7A2 FOS HYAL2 ISCU MMP9 MRPL11 NENF SCD

Column: fendo-14-1196293.pdf-2-Aging
Genes (10): ADPRH AQR ATP1B3 HACD2 KATNB1 LMO7 OAS3 PABPC3 PLD1 RNF10

Column: fendo-14-1196293.pdf-2-Disease
Genes (10): ADM ITGB5 KDELR3 PELO PGK1 PLAC8 SCD STEAP4 TMEM163 TPST1

Column: fendo-14-1196293.pdf-2-Oxidative
Genes (10): ALOX5 ANXA1 ATRN BAK1 CAT CD36 COX5A CYB5B CYCS ERCC8

Column: fendo-14-1196293.pdf-3-Aging
Genes (6): DNAJA3 EPN1 MTUS1 ODAD4 OSBPL7 SLC23A2
